Paper: PMC10563293
Source: Rummagene, which extracts columns of genes from supplementary tables. Genes are given as human symbols even where the study used another organism, and not in the table's order.

Column: 12885_2023_11480_MOESM1_ESM.docx-3-Supplementary_Table_S4_Differentially_expressed_genes_between_MAPK1-knockdown_cells_and_non-targeting_control_cells
Caption: DNA from 500ng of total RNA. Quantitative RT-PCR was carried out on a Bio-Rad **S1**  Supplementary Material 1
Genes (91): ABAT, ACTG2, ADAMTS14, AMELX, ASAP2, BCAS1, BIRC3, C15orf62, CAVIN4, CCK, CCL22, CCND1, CDA, CEL, CFL2, CHST14, CXCL8, CYB5R4, DENND2C, DMRT1, EMP3, ETV7, EXPH5, FAXDC2, FGD3, FGG, GANAB, GNE, GPRC5B, HABP4, HIPK3, IGFL1, IL6ST, ITGA2, ITGAX, KDM1B, KLF2, KLK14, KLK5, KRT13, KRT6A, KRT7, KRT81, LGALS7B, LMTK3, MAL2, MAPK1, MEX3D, MIGA1, MITF, MSMO1, MYH15, NCEH1, NDUFC2, NFATC2, NPIPB3, ODAM, OGFR, ORM2, PADI1, PAGE4, PALM3, PDE5A, PKIB, PPP1R36, S100A3, SELENOT, SERPINB2, SLC41A1, SNRK, SRPK3, SSC4D, STARD4, STEAP1, SWSAP1, SYTL4, TMEM156, TMEM267, TNFAIP3, TNFRSF9, TPM4, TRNP1, UBD, UGCG, UHMK1, UPK3B, VDR, XKR9, ZNF10, ZNF345, ZNF488
